Paper: PMC9336156
Gene lists read by software from the paper's tables and supplementary files (Rummagene). Names were converted to human gene symbols, whatever the organism studied; row order is not kept.

Column: 13052_2022_Article_1329.nxml--Name_HGNC
Caption: associated to AMC and of those involved in distal arthrogryposis and digital synostosis (Table **1**)  Genes included and quality of target NGS analysisArthrogryposis multiplex congenitaADCY6ASCC1CNTN1CNTNAP1DOK7ERGIC1FKBP10GLE1KIF14LGI14MUSKMYBPC1MYOD1NUP88PIEZO2RAPSNSCARF2SYNE1TRIP4UBA1VIPAS39ZC4H2Distal arthrogryposisCHST14DSEECEL1FBN2MYH3MYH8NALCNSLC35A3TNNI2TNNT1Other genesACTA1AGRNBIN1CASKCFL2CHATCHRNA1CHRNB1CHRNDCHRNECHRNGCOL6A2COLQDHCR24DPAGT1EGR2ERCC5ERCC6EXOSC3FHL1FKTNGBAGBE1GFPT1GLDNKAT6BKLHL40MPZMTM1MYH2NEBPLOD2PMM2RARS2SCO2TGFB3TK2TNNT3TPM3TRPV4TSEN2TSEN54VRK1ZBTB42Digital synostosisBHLHA9BMPR1BCHSY1FGF9GDF5GDF6IHHNOGPCNTPTDSS1
Genes (85): MYOD1 KAT6B VRK1 TSEN2 MYH2 TSEN54 FBN2 VIPAS39 DPAGT1 ACTA1 BIN1 PMM2 MUSK COLQ TGFB3 MYBPC1 ASCC1 MYH8 AGRN COL6A2 DHCR24 UBA1 TPM3 BHLHA9 CHRNG ZC4H2 CHRNB1 EGR2 EXOSC3 FGF9 KLHL40 NEB PCNT GLE1 CASK CNTNAP1 FHL1 GDF6 GFPT1 DOK7 TK2 KIF14 IHH BMPR1B CHRNA1 PTDSS1 MYH3 TRPV4 FKTN CHRND RARS2 SCARF2 GBA1 CHST14 GLDN PLOD2 CHSY1 SLC35A3 CNTN1 TNNT1 GBE1 SYNE1 GDF5 DSE TNNT3 MTM1 ECEL1 SCO2 TNNI2 ERCC5 ERCC6 NUP88 TRIP4 ADCY6 CHAT CHRNE NALCN CFL2 ERGIC1 RAPSN PIEZO2 MPZ NOG ZBTB42 FKBP10
